Gene lists read by software from the paper's tables and supplementary files (Rummagene). Names were converted to human gene symbols, whatever the organism studied; row order is not kept.

Genes (7): KRT35, KRT34, KRT31, KRT37, KRT38, KRT33B, KRT32
Column: 13045_2022_1384_MOESM24_ESM.xlsx-Table_S2A-17q21_2
Caption: among different cohorts, in which no significant difference was observed (Fig. 1C, Additional file **24**)  Additional file 24: Table S2. The Impacts of Somatic Copy Number Alterations in PDAC Cohort. Table S2A Matrix of amplification peaks, followed by the genes contained in them, 95% confidence level. Table S2B Matrix of deletion peaks, followed by the genes contained in them, 95% confidence level. Table S2C Matrix of the top 10 mutated genes in PDAC of Fudan cohort. Table S2D Matrix of the 10 mutated genes used in Figure 1C of ICGC, 2012 cohort. Table S2E Matrix of the 10 mutated genes used in Figure 1C of ICGC, 2016 cohort. Table S2F Matrix of the 10 mutated genes used in Figure 1C of TCGA, 2018 cohort. Table S2G Matrix of the 10 mutated genes used in Figure 1C of UTSW, 2015 cohort. Table S2H Matrix of the 10 mutated genes used in Figure 1C of CPTAC, 2021 cohort

Genes (7): PSCA, THEM6, LY6D, LYPD2, LY6K, SLURP1, LYNX1
Column: 13045_2022_1384_MOESM24_ESM.xlsx-Table_S2A-8q24_3

Genes (19): KRTAP10-3, KRTAP10-8, KRTAP10-5, KRTAP10-7, KRTAP10-2, KRTAP12-2, KRTAP10-9, KRTAP10-1, LRRC3, KRTAP10-12, KRTAP10-11, KRTAP10-4, KRTAP12-4, TRPM2, KRTAP10-6, TSPEAR, KRTAP12-1, KRTAP10-10, KRTAP12-3
Column: 13045_2022_1384_MOESM24_ESM.xlsx-Table_S2A-21q22_3

Genes (29): SMCP, LCE1A, LCE1C, LCE1D, LCE2A, SPRR2A, LCE3E, LCE5A, LCE2D, LCE2B, KPLCE, SPRR3, LCE6A, CRCT1, LCE3C, LCE3A, LCE3D, SPRR1B, SPRR1A, LCE4A, IVL, LCE1B, SPRR2D, LCE2C, LCE1E, SPRR4, LCE1F, LCE3B, KPRP
Column: 13045_2022_1384_MOESM24_ESM.xlsx-Table_S2A-1q21_3

Genes (21): NKG7, SIGLEC10, CD33, SIGLEC9, HAS1, ZNF175, VSIG10L, CLDND2, IGLON5, SIGLEC14, SIGLEC8, SIGLEC6, SPACA6, CTU1, CEACAM18, SIGLEC12, SIGLECL1, ETFB, LIM2, SIGLEC7, SIGLEC5
Column: 13045_2022_1384_MOESM24_ESM.xlsx-Table_S2A-19q13_41

Genes (8): ARFGAP1, BIRC7, CHRNA4, NKAIN4, COL20A1, EEF1A2, KCNQ2, YTHDF1
Column: 13045_2022_1384_MOESM24_ESM.xlsx-Table_S2A-20q13_33

Genes (6): ADGRA1, CFAP46, UTF1, KNDC1, INPP5A, NKX6-2
Column: 13045_2022_1384_MOESM24_ESM.xlsx-Table_S2A-10q26_3

Genes (5): DIS3L2, ALPG, ALPP, ECEL1, ALPI
Column: 13045_2022_1384_MOESM24_ESM.xlsx-Table_S2A-2q37_1

Genes (8): STRA6, ISLR, STOML1, ISLR2, GOLGA6A, CCDC33, LOXL1, PML
Column: 13045_2022_1384_MOESM24_ESM.xlsx-Table_S2A-15q24_1

Genes (87): CFAP74, PUSL1, TAS1R3, PRKCZ, MEGF6, TPRG1L, HES2, PRDM16, ACOT7, DFFB, CPTP, NPHP4, C1orf159, AGRN, ICMT, GABRD, PRXL2B, CCDC27, ATAD3B, TNFRSF4, CALML6, NADK, PLEKHN1, ESPN, SLC35E2B, ANKRD65, TNFRSF25, B3GALT6, SAMD11, GNB1, ARHGEF16, PLCH2, TNFRSF18, MORN1, MXRA8, SDF4, PERM1, TTLL10, SCNN1D, SSU72, ISG15, C1QTNF12, HES3, MMP23B, RPL22, SKI, PEX10, MMEL1, LRRC47, CCNL2, INTS11, TTC34, RER1, HES4, FAAP20, TMEM52, CEP104, WRAP73, DVL1, RNF223, C1orf174, ACAP3, PANK4, MRPL20, CDK11A, AJAP1, TP73, TNFRSF14, CDK11B, RNF207, NOC2L, MIB2, KCNAB2, ATAD3A, CHD5, TMEM240, ACTRT2, KLHL17, PLEKHG5, HES5, FNDC10, ATAD3C, TMEM278, UBE2J2, AURKAIP1, GPR153, VWA1
Column: 13045_2022_1384_MOESM24_ESM.xlsx-Table_S2A-1p36_32

Genes (7): TNXB, WHR1, CYP21A2, SKIC2, DXO, C4A, C4B
Column: 13045_2022_1384_MOESM24_ESM.xlsx-Table_S2A-6p21_33

Genes (12): CHST13, MGLL, TXNRD3, CHCHD6, PLXNA1, TPRA1, UROC1, PODXL2, MCM2, C3orf22, ZXDC, ABTB1
Column: 13045_2022_1384_MOESM24_ESM.xlsx-Table_S2A-3q21_3

Genes (39): UCHL5, B3GALT2, TRMT1L, PRG4, CFHR4, RGS13, ZBTB41, GLRX2, CFHR1, CFHR3, RNF2, CFH, PTGS2, LHX9, RGS18, ATP6V1G3, ODR4, BRINP3, TPR, ASPM, PTPRC, HMCN1, F13B, CFHR2, KCNT2, PLA2G4A, CDC73, SWT1, CFHR5, C1orf53, NEK7, RO60, IVNS1ABP, RGS1, RGS21, RGS2, PDC, CRB1, DENND1B
Column: 13045_2022_1384_MOESM24_ESM.xlsx-Table_S2A-1q31_3

Genes (16): NFKBIB, HNRNPL, LGALS7B, ACP7, PAK4, FBXO27, SIRT2, RINL, ACTN4, FBXO17, ECH1, LGALS4, MRPS12, CAPN12, SARS2, LGALS7
Column: 13045_2022_1384_MOESM24_ESM.xlsx-Table_S2A-19q13_2

Genes (9): FGF3, LTO1, MRGPRF, FGF4, TPCN2, MYEOV, FGF19, CCND1, MRGPRD
Column: 13045_2022_1384_MOESM24_ESM.xlsx-Table_S2A-11q13_3

Genes (20): KRT6C, KRT4, KRT77, KRT5, KRT3, KRT72, KRT85, KRT6A, KRT75, KRT82, KRT73, KRT78, KRT71, KRT6B, KRT84, KRT74, KRT76, KRT1, KRT2, KRT79
Column: 13045_2022_1384_MOESM24_ESM.xlsx-Table_S2A-12q13_13

Genes (18): CLDN11, SLC7A14, LRRC34, MYNN, SLC2A2, SAMD7, RPL22L1, LRRIQ4, LRRC31, PHC3, PRKCI, SEC62, TNIK, MECOM, ACTRT3, SKIL, GPR160, EIF5A2
Column: 13045_2022_1384_MOESM24_ESM.xlsx-Table_S2A-3q26_2

Genes (26): TPSG1, CLCN7, BAIAP3, IFT140, TELO2, GNPTG, TMEM204, LMF1, SOX8, TPSAB1, SSTR5, UQCC4, C1QTNF8, CHTF18, CCDC154, UBE2I, PTX4, GNG13, MSLN, TPSD1, CACNA1H, TPSB2, UNKL, CIAO3, TSR3, RPUSD1
Column: 13045_2022_1384_MOESM24_ESM.xlsx-Table_S2A-16p13_3

Genes (46): TCF25, CDK10, DPEP1, ZNF276, ZC3H18, JPH3, RPL13, PIEZO1, ZCCHC14, MC1R, APRT, CDT1, SLC22A31, MVD, SPATA2L, CA5A, MAP1LC3B, IL17C, CDH15, ANKRD11, CYBA, CPNE7, ZFPM1, CHMP1A, FBXO31, DEF8, KLHDC4, CTU2, RNF166, VPS9D1, ZNF469, SPG7, PABPN1L, TRAPPC2L, CBFA2T3, SPIRE2, SPATA33, TUBB3, ACSF3, C16orf95, BANP, SNAI3, ZNF778, SLC7A5, FANCA, GALNS
Column: 13045_2022_1384_MOESM24_ESM.xlsx-Table_S2A-16q24_2

Genes (5): MMP3, MMP1, MMP10, MMP12, MMP13
Column: 13045_2022_1384_MOESM24_ESM.xlsx-Table_S2A-11q22_2

Genes (71): MTERF1, GRM3, ELAPOR2, TEX47, CALCR, RBM48, PTPN12, BET1, TFPI2, COL1A2, RUNDC3B, ANKIB1, CACNA2D1, DBF4, SLC25A40, RSBN1L, CROT, SAMD9, SAMD9L, ABCB4, STEAP2, CD36, GNAI1, GSAP, PON1, LRRD1, TMEM60, STEAP1, PON2, GNG11, AKAP9, MAGI2, SRI, SEMA3A, KRIT1, SEMA3C, SEMA3D, CCDC146, PDK4, FZD1, STEAP4, GNAT3, PCLO, ABCB1, CLDN12, HEPACAM2, HGF, PEG10, SGCE, TMEM243, PEX1, FGL2, CDK6, PHTF2, DYNC1I1, CASD1, ZNF804B, FAM133B, ADAM22, VPS50, GATAD1, ASB4, CYP51A1, CFAP69, PPP1R9A, GNGT1, CDK14, SEMA3E, GTPBP10, DMTF1, PON3
Column: 13045_2022_1384_MOESM24_ESM.xlsx-Table_S2A-7q11_23

Genes (15): H4C6, H3C6, H4C4, H2BC5, H1-3, H4C5, H2AC7, H1-4, H4C7, H2AC8, H2BC9, H3C7, H3C8, H4C8, H3C4
Column: 13045_2022_1384_MOESM24_ESM.xlsx-Table_S2A-6p22_2

Genes (45): ZNF692, OR2T8, OR2T3, PGBD2, OR2T12, OR2T29, OR2W3, OR2B11, OR13G1, OR2M7, OR14I1, OR2T5, OR6F1, OR2M3, OR2G6, OR2T33, OR2T27, OR2T6, OR2T11, OR14C36, OR2M4, OR14A16, OR11L1, OR2L3, OR2G3, OR2T1, NLRP3, OR2L2, OR2L8, SH3BP5L, OR1C1, OR2T4, OR2G2, OR2L13, OR2M2, OR2T10, TRIM58, ZNF672, OR2T34, OR2T2, OR2M5, OR2AK2, OR2T35, GCSAML, OR2C3
Column: 13045_2022_1384_MOESM24_ESM.xlsx-Table_S2A-1q44

Genes (6): NRXN1, STON1-GTF2A1L, STON1, GTF2A1L, LHCGR, FSHR
Column: 13045_2022_1384_MOESM24_ESM.xlsx-Table_S2A-2p16_3

Genes (9): LDHAL6B, GCNT3, FAM81A, BNIP2, FOXB1, ANXA2, MYO1E, GTF2A2, ICE2
Column: 13045_2022_1384_MOESM24_ESM.xlsx-Table_S2A-15q22_2

Genes (16): GRIP2, HDAC11, WNT7A, NUP210, RPL32, FGD5, FAM194C, IQSEC1, CAND2, SLC6A6, TMEM43, CHCHD4, LSM3, XPC, CCDC174, FBLN2
Column: 13045_2022_1384_MOESM24_ESM.xlsx-Table_S2A-3p25_1

Genes (5): CTDP1, KCNG2, SLC66A2, NFATC1, ATP9B
Column: 13045_2022_1384_MOESM24_ESM.xlsx-Table_S2A-18q23

Genes (9): SLC6A7, PDGFRB, HMGXB3, CD74, TCOF1, CSF1R, ARSI, CDX1, CAMK2A
Column: 13045_2022_1384_MOESM24_ESM.xlsx-Table_S2A-5q32

Genes (77): PGPEP1L, NR2F2, FURIN, MRPS11, MESP2, CIB1, MEF2A, WDR93, RCCD1, UNC45A, CHSY1, SLCO3A1, RHCG, HDDC3, CERS3, IDH2, BLM, ABHD2, ADAMTS17, MESP1, SEMA4B, TM2D3, FES, ZNF710, ANPEP, MRPL46, RLBP1, GDPGP1, HAPLN3, AGBL1, ARRDC4, NTRK3, TICRR, TARS3, CHD2, ASB7, AEN, SNRPA1, MCTP2, LINS1, PEX11A, CRTC3, NGRN, IQGAP1, ALDH1A3, SYNM, ZNF774, FANCI, MAN2A2, PRC1, PCSK6, LYSMD4, KIF7, MFGE8, SELENOS, PLIN1, RGMA, AP3S2, KLHL25, ARPIN-AP3S2, DET1, POLG, FAM174B, IGF1R, VPS33B, ST8SIA2, ISG20, OR4F15, LRRC28, SV2B, OR4F6, LRRK1, AKAP13, SPATS1, TTLL13, ACAN, TTC23
Column: 13045_2022_1384_MOESM24_ESM.xlsx-Table_S2A-15q25_3

Genes (5): SPMIP5, PNLIPRP1, PNLIPRP3, PNLIP, PNLIPRP2
Column: 13045_2022_1384_MOESM24_ESM.xlsx-Table_S2B-10q25_3

Genes (142): POLRMT, SMIM24, SGTA, ATCAY, GADD45B, HDGFL2, TJP3, GNG7, MKNK2, JSRP1, LINGO3, HCN2, MIDN, DAPK3, TMEM259, MBD3, CDC34, STK11, CFD, ANKRD24, MFSD12, SH3GL1, GZMM, FSD1, YJU2, MED16, MEX3D, NDUFS7, ONECUT3, DOT1L, EBI3, GPX4, FGF22, TLE6, MRPL54, SLC39A3, EEF2, PLPPR3, POLR2E, SHD, CNN2, ELANE, CHAF1A, RAX2, TCF3, ABCA7, EFNA2, C19orf25, ATP5F1D, BTBD2, AMH, HMG20B, CACTIN, MISP, ADAMTSL5, PLK5, TLE5, MPND, STAP2, ARHGAP45, LMNB2, R3HDM4, PIP5K1C, TLE2, GAMT, KLF16, PLEKHJ1, CIMAP1D, SCAMP4, THOP1, PTBP1, MAP2K2, NFIC, MIER2, ZNF556, CSNK1G2, REEP6, SIRT6, PEAK3, SPMAP2, PLPP2, NCLN, FAM174C, ZFR2, MOB3A, AP3D1, TMIGD2, REXO1, PIAS4, OAZ1, TPGS1, NMRK2, UBXN6, ABHD17A, GNA15, DAZAP1, SHC2, PCSK4, TIMM13, GIPC3, ATP8B3, FZR1, ADAT3, PALM, ZNF554, CIRBP, CREB3L3, ZNF57, AZU1, APC2, MATK, ZNF77, LSM7, GRIN3B, FSTL3, CELF5, GNA11, DIRAS1, DOHH, TMPRSS9, TEKTIP1, PRSS57, APBA3, MADCAM1, SPPL2B, UQCR11, TBXA2R, SF3A2, IZUMO4, ZBTB7A, BSG, C2CD4C, CBARP, ZNF555, RPS15, ARID3A, PRTN3, KISS1R, WDR18, SBNO2, S1PR4, RNF126
Column: 13045_2022_1384_MOESM24_ESM.xlsx-Table_S2B-19p13_3

Genes (16): ZNF429, ZNF486, ZNF430, ZNF85, ZNF708, ZNF737, ZNF682, ZNF431, ZNF714, ZNF93, ZNF90, ZNF626, ZNF506, ZNF738, ZNF493, ZNF253
Column: 13045_2022_1384_MOESM24_ESM.xlsx-Table_S2B-19p12

Genes (402): MED18, CASZ1, MIB2, PHF13, AKR7L, FNDC10, KIF1B, TENT5B, UBE4B, CCDC27, FAAP20, RUNX3, ALDH4A1, DNAJC16, ZNF436, GPR157, SH3BGRL3, C1QC, TMEM82, EYA3, SRRM1, ENO1, EXOSC10, TMEM222, RNF223, PRAMEF6, FABP3, PLOD1, CATSPER4, AKR7A2, HES5, ZNF683, CDC42, ATAD3B, UQCRHL, TAF12, TTC34, ZBTB17, KLHL21, TNFRSF14, TNFRSF8, ELOA, CLSTN1, VAMP3, NUDC, PLA2G2A, NBPF3, HP1BP3, SKI, RAB42, NMNAT1, MACO1, EIF4G3, AJAP1, NPPA, PGD, PRAMEF10, PRAMEF17, GPR3, CPTP, NOC2L, SFN, AUNIP, XKR8, PRAMEF20, WASF2, RPS6KA1, DRAXIN, ZNF593, FCN3, MICOS10-NBL1, SCNN1D, PANK4, CPLANE2, GPR153, LDLRAD2, TNFRSF4, FUCA1, DHRS3, TAS1R3, PARK7, RNF186, STMN1, SPSB1, RER1, NECAP2, EPHA2, WNT4, ZBTB48, GMEB1, RPA2, CELA3A, TRNP1, GRHL3, CD164L2, PEX14, MUL1, PNRC2, RNF207, TRNAU1AP, DNAJC8, SYTL1, PRAMEF8, PIGV, NBPF1, NKAIN1, TNFRSF18, PRXL2B, SH2D5, KIF17, SRM, LAPTM5, PEX10, PTPRU, HMGN2, PRAMEF7, PHACTR4, OR4F5, HTR6, PADI6, MRPL20, PRAMEF2, LIN28A, TNFRSF9, PAFAH2, ICMT, HES4, RCC2, OR4F16, PADI4, PRAMEF9, ID3, ASAP3, SRSF10, LZIC, EPHA8, HNRNPR, IFI6, SRSF4, CENPS-CORT, HMGCL, NIPAL3, LUZP1, VWA5B1, FAM110D, SLC35E2B, AADACL4, MIIP, DFFA, AGRN, C1orf174, CD52, RSRP1, TPRG1L, CLCNKA, RPL22, ESPN, MYOM3, CDA, FHAD1, ZCCHC17, PRAMEF14, ATAD3C, TTLL10, WRAP73, TMEM51, UBXN11, EPB41, LDLRAP1, CTNNBIP1, MICOS10, CEP85, RHD, SLC30A2, MASP2, CASP9, NOL9, C1QB, MMEL1, FAM43B, TARDBP, C1orf159, MECR, AGTRAP, OPRD1, TMEM50A, SAMD11, PRKCZ, PLA2G2D, IFFO2, PAQR7, PER3, SDC3, RPL11, EFHD2, HSPG2, CRYBG2, GPATCH3, STPG1, KIAA2013, TMEM240, ARID1A, PRAMEF15, LYPLA2, THAP3, HSPB7, E2F2, PLA2G5, CAMK2N1, SLC2A5, DFFB, CA6, THEMIS2, C1QTNF12, CFAP74, PERM1, PLA2G2F, CALML6, TAS1R1, GALE, PLA2G2E, ARHGEF19, MRTO4, CNKSR1, UTS2, ECE1, PRAMEF1, SDHB, ALPL, PINK1, KCNAB2, CELA3B, MAP3K6, RBP7, SPEN, CCNL2, PRAMEF18, IFNLR1, MTHFR, MFN2, STX12, DDI2, ANGPTL7, EXTL1, NCMAP, UBR4, LRRC47, SRARP, ARHGEF10L, FBLIM1, PAX7, UBXN10, FBXO44, RHCE, TP73, SLC25A33, FBXO6, KDM1A, CEP104, MAN1C1, B3GALT6, TMEM278, PADI1, AADACL3, TMEM52, PLCH2, KDF1, MATN1, CLCNKB, TMEM200B, H6PD, SLC66A1, ZBTB40, USP48, UBIAD1, PTAFR, GPN2, SLC25A34, CELA2B, SLC9A1, FGR, CTRC, PLEKHN1, SMPDL3B, ISG15, ACOT7, GNB1, SESN2, PRAMEF11, CROCC, SSU72, PUSL1, ERRFI1, MFAP2, VWA1, DVL1, SZRD1, DNAJC11, EPHB2, RAP1GAP, SLC45A1, CFAP107, PUM1, CAPZB, DHDDS, EMC1, MTFR1L, IL22RA1, MXRA8, HTR1D, PITHD1, OTUD3, PRAMEF13, TNFRSF1B, OR4F3, NBL1, OR4F29, YTHDF2, PADI3, INTS11, CDK11A, FBXO42, TCEA3, SDF4, SNRNP40, CLCN6, MEGF6, AURKAIP1, PDPN, SPATA21, SERINC2, PLA2G2C, GABRD, PRAMEF12, PLEKHM2, CLIC4, CORT, PRDM2, NPHP4, CNR2, ATAD3A, CELA2A, HNRNPCL1, ZDHHC18, AKR7A3, MMP23B, PRAMEF22, PRDM16, PLEKHG5, PDIK1L, DISP3, NADK, PADI2, RCAN3, RERE, TRIM63, PPP1R8, MAD2L2, ANKRD65, HES3, LRRC38, FBXO2, FAM76A, KLHL17, PRAMEF5, SELENON, ARHGEF16, PRAMEF19, ACTL8, ATP13A2, KAZN, PRAMEF4, TMCO4, WDTC1, AHDC1, ACTRT2, PIK3CD, CDK11B, IGSF21, AGMAT, TNFRSF25, C1QA, KLHDC7A, RCC1, TMEM201, TAS1R2, HES2, MTOR, CAMTA1, CHD5, DDOST, VPS13D, SLC2A7, NR0B2, CIROZ, UBE2J2, FAM131C, ACAP3, NPPB, ATP5IF1, SYF2, MORN1
Column: 13045_2022_1384_MOESM24_ESM.xlsx-Table_S2B-1p36_22

Genes (12): F11, UFSP2, FAM149A, PDLIM3, TLR3, CYP4V2, CFAP96, LRP2BP, CCDC110, SORBS2, ANKRD37, KLKB1
Column: 13045_2022_1384_MOESM24_ESM.xlsx-Table_S2B-4q35_1

Genes (5): SH3YL1, TMEM18, ALKAL2, FAM110C, ACP1
Column: 13045_2022_1384_MOESM24_ESM.xlsx-Table_S2B-2p25_3

Genes (65): NOTCH1, NDOR1, EGFL7, ENTR1, NOXA1, SEC16A, ENTPD8, CCDC183, MAMDC4, MAN1B1, TOR4A, TMEM250, C8G, ANAPC2, CIMIP2A, CYSRT1, NSMF, PAXX, TPRN, PNPLA7, ABCA2, DIPK1B, TUBB4B, EDF1, QSOX2, LCN15, LCN10, NELFB, LCN8, PMPCA, TRAF2, LCNL1, LCN12, FUT7, SLC34A3, EXD3, AJM1, NRARP, STPG3, RABL6, PHPT1, MRPL41, SNAPC4, TMEM141, GRIN1, DNLZ, LCN6, PTGDS, SSNA1, RNF224, LRRC26, SAPCD2, DPP7, ENTPD2, INPP5E, GPSM1, UAP1L1, NPDC1, CARD9, LHX3, CLIC3, AGPAT2, TMEM203, RNF208, FBXW5
Column: 13045_2022_1384_MOESM24_ESM.xlsx-Table_S2B-9q34_3

Genes (299): COX19, BLVRA, ADCY1, AMPH, ITGB8, SNX10, MAD1L1, PURB, HUS1, PGAM2, RSPH10B2, TTYH3, HOXA4, SBDS, COA1, PLEKHA8, ZDHHC4, CYP2W1, PKD1L1, URGCP, CYCS, ASL, INTS1, TPST1, GRB10, SFRP4, NXPH1, ERV3-1, CALN1, ZNF680, AOAH, AGMO, RAC1, RBAK, YAE1, CRCP, LSM5, PHKG1, CCM2, ZNF92, POLM, ZNF138, DAGLB, TRA2A, ANKMY2, VWC2, HOXA10, AHR, GLI3, THSD7A, TMEM106B, COBL, ZNF713, C1GALT1, BMPER, ABCA13, SCRN1, RABGEF1, FKBP14, ZNF273, SUN3, TWIST1, STARD3NL, CPVL, VKORC1L1, KBTBD2, HOXA2, SPMIP7, KLHL7, CARD11, GHRHR, HOXA1, MRPS17, CCT6A, TARP, RNF216, TYW1B, INTS15, CCZ1, SPMIP4, BBS9, ZNF735, SP4, MMD2, ZNF117, TAX1BP1, OSBPL3, ZNF107, GPNMB, EEPD1, HDAC9, STK17A, ITPRID1, GPER1, GUSB, ICA1, NT5C3A, WIPF3, AGR2, MATCAP2, TMEM248, NFE2L3, FASTKD4, CDCA7L, UNCX, STK31, SNX8, MALSU1, NPVF, HOXA5, INMT, SCIN, USP42, H2AZ2, GET4, GSDME, NUDCD3, SOSTDC1, UBE2D4, STEAP1B, SLC29A4, RAMP3, MICALL2, C7orf25, VWDE, MPLKIP, SEC61G, URGCP-MRPS24, PPIA, EVX1, CCZ1B, RPA3, WIPI2, DDC, CREB5, IGF2BP3, AMZ1, IGFBP1, ADAP1, GCK, HOXA3, ZFAND2A, BRAT1, CBX3, POU6F2, SUMF2, POLD2, TNRC18, CAMK2B, KDELR2, AQP1, EGFR, CHST12, VSTM2A, TMEM184A, FAM221A, JAZF1, HOXA11, PHF14, HOXA7, IGFBP3, MRPL32, PAPOLB, MRM2, SP8, CCDC126, HOXA6, NPC1L1, VOPP1, TRIL, PRR15, FIGNL1, PRPS1L1, FKBP9, ZNF12, ZMIZ2, MYO1G, ZPBP, CHCHD2, RAPGEF5, KCTD7, PSMA2, POM121, HIBADH, ZNF736, NEUROD6, EIF3B, ZNF716, CHLSN, DNAH11, GALNT17, ABCB5, FOXK1, DBNL, CRHR2, MYL7, NUDT1, MEOX2, ZNRF2, ACTB, LRRC72, FBXL18, ARL4A, NACAD, TMED4, GPR141, TNS3, ZNF727, AEBP1, MRPS24, TSPAN13, LANCL2, LFNG, CHN2, IKZF1, SPDYE1, OGDH, ZNF679, IQCE, HOXA9, FERD3L, HOXA13, MIOS, HERPUD2, RP9, COXFA4, NUP42, NIPSNAP2, OCM, GRID2IP, DGKB, HECW1, NOD1, ETV1, SUN1, DNAAF5, ELFN1, MINDY4, ZNF853, AGR3, C7orf57, AP5Z1, GGCT, TBX20, PPP1R17, DDX56, ELMO1, RBAK-RBAKDN, IL6, PMS2, AIMP2, VPS41, CDC14C, PSMG3, SKAP2, MTURN, SDK1, CYTH3, TYW1, HNRNPA2B1, GLCCI1, GPR146, HYCC1, FSCN1, AVL9, NPSR1, MAFK, YKT6, POLR1F, INHBA, GNA12, AUTS2, TOMM7, BZW2, PDGFA, NME8, PDE1C, PSPH, EIF2AK1, POM121L12, FAM20C, TMEM196, SUGCT, ZNF479, CRPPA, MACC1, UPP1, RADIL, EPDR1, PRKAR1B, RSPH10B, NPY, ADCYAP1R1, RALA, ANLN, DPY19L1, COL28A1, SNX13, CDK13
Column: 13045_2022_1384_MOESM24_ESM.xlsx-Table_S2B-7p14_3

Genes (136): ZNF589, ABHD14A-ACY1, WDR82, ALAS1, CRIPTO, DUSP7, CYB561D2, KIF9, RASSF1, TCTA, CCDC71, LSMEM2, BSN, GLYCTK, UQCRC1, GNAI2, STAB1, HYAL3, IHO1, DHX30, C3orf62, ARIH2, NPRL2, RRP9, RBM15B, CDHR4, PTH1R, C3orf18, AMIGO3, CELSR3, NISCH, TWF2, RAD54L2, MAP4, MYL3, TRAIP, ABHD14A, DALRD3, ACY1, SLC26A6, RHOA, LAMB2, ATRIP, SHISA5, CACNA2D2, POC1A, MANF, TMEM89, TMIE, RNF123, COL7A1, TLR9, NT5DC2, IQCF6, PLXNB1, SETD2, TMEM115, CCDC51, RBM5, GMPPB, TMA7, USP4, UBA7, CISH, KLHL18, ELP6, ALS2CL, GPX1, RPL29, PCBP4, CAMKV, TUSC2, SEMA3F, USP19, IMPDH2, MAPKAPK3, GPR62, SCAP, NCKIPSD, QRICH1, CSPG5, CCDC12, HYAL2, PPM1M, MST1R, IQCF1, TEX264, GNAT1, DNAH1, UQCC5, FBXW12, MST1, NBEAL2, ABHD14B, AMT, CDC25A, HYAL1, PRKAR2A, APEH, NME6, GRM2, SEMA3B, IQCF5, WDR6, SLC38A3, CAMP, IQCF2, SLC25A20, DCAF1, IP6K1, P4HTM, DAG1, KLHDC8B, DOCK3, NDUFAF3, PFKFB4, IFRD2, BAP1, RBM6, PRSS50, HEMK1, TREX1, IP6K2, PTPN23, MON1A, SMARCC1, SPINK8, UCN2, ZMYND10, PARP3, IQCF3, INKA1, PHF7, NICN1, SEMA3G, TNNC1
Column: 13045_2022_1384_MOESM24_ESM.xlsx-Table_S2B-3p21_2

Genes (64): ALDH1L1, SLC49A4, ADCY5, CFAP100, IFT122, PDIA5, SNX4, CHCHD6, CNBP, HMCES, CCDC14, CFAP92, TRH, MUC13, COPG1, ALG1L2, ZXDC, PODXL2, RAB7A, ROPN1, RAB43, ROPN1B, ACAD9, UMPS, OSBPL11, EFCC1, HACD2, EEFSEC, MBD4, MGLL, H1-10, ZNF148, MYLK, SLC41A3, RUVBL1, PLXND1, ABTB1, KLF15, SLC12A8, PLXNA1, H1-8, EFCAB12, KBTBD12, UROC1, ITGB5, SEC61A1, HEG1, RPN1, ISY1-RAB43, DNAJB8, MCM2, KALRN, COL6A5, GATA2, SEC22A, ISY1, SEMA5B, RHO, TMCC1, TXNRD3, TPRA1, GP9, CHST13, C3orf22
Column: 13045_2022_1384_MOESM24_ESM.xlsx-Table_S2B-3q21_2

Genes (6): UGT2A3, UGT2B10, UGT2B17, TMPRSS11E, UGT2B15, UGT2B7
Column: 13045_2022_1384_MOESM24_ESM.xlsx-Table_S2B-4q13_2

Genes (19): H2AC25, OBSCN, SNAP47, TRIM17, JMJD4, RNF187, TRIM11, H3-4, GUK1, MRPL55, ARF1, C1orf35, GJC2, WNT3A, IBA57, PRSS38, ZNF678, H2BC26, WNT9A
Column: 13045_2022_1384_MOESM24_ESM.xlsx-Table_S2B-1q42_13

Genes (60): TNS1, DNAJB2, ANKZF1, ZFAND2B, CFAP65, PLCD4, CXCR2, ASIC4, STK36, CNPPD1, ZNF142, SPEG, TMBIM1, NHEJ1, USP37, TTLL4, VIL1, TUBA4A, ARPC2, RPL37A, GPBAR1, SLC11A1, IGFBP2, BCS1L, CTDSP1, DNPEP, TUBA4B, DES, IHH, IGFBP5, PRKAG3, RNF25, SLC4A3, RESP18, RETREG2, CDK5R2, AAMP, SLC23A3, TNP1, GLB1L, OBSL1, ABCB6, INHA, PTPRN, CHPF, CXCR1, TMEM198, CRYBA2, STK11IP, PNKD, ATG9A, CYP27A1, STK16, GMPPA, WNT6, FEV, RUFY4, CATIP, CNOT9, WNT10A
Column: 13045_2022_1384_MOESM24_ESM.xlsx-Table_S2B-2q35

Genes (957): TENT5A, H2BC17, L3MBTL3, TSPYL1, MAP7, OR2B2, TFB1M, CNKSR3, SLC35F1, PKIB, TMEM181, UST, RPP21, MAS1, SLC17A2, GTF2H4, PPARD, TNF, DHX16, MTCH1, MAPK13, FOXP4, TXNDC5, SYNE1, TBC1D32, HMGN3, H4C3, TAAR2, HDAC2, B3GALT4, FIG4, BAK1, FRS3, OR12D2, H2BC1, DEF6, PHF10, PPP1R3G, EHMT2, H3C7, DCBLD1, SHPRH, PRSS35, GSTA4, RSPH4A, RAET1G, OR2B3, ULBP1, SNRPC, LRRC73, ALDH8A1, DEFB114, CLPSL1, SMIM13, RPS18, SCUBE3, TTK, STXBP5, GSTA2, ROS1, TMEM14C, PGBD1, ADGRB3, HLA-B, H2BC14, LST1, KLHDC3, ENPP4, FYN, TXLNB, IER3, LY6G6F, COQ3, DTNBP1, HTR1E, SNAP91, SLC22A7, TCF19, BICRAL, ME1, NMBR, RGS17, GABRR1, RBM24, KLC4, CARMIL1, TAF11, CAP2, H2AC6, SMOC2, TRAPPC3L, DEFB112, FBXO5, PGK2, ENPP3, PNISR, MAP3K7, HMGN4, FKBPL, SERAC1, MED23, CPNE5, LRRC1, PXT1, TSPO2, PLN, VIP, VGLL2, H2AC16, HACE1, PDSS2, RAB23, FAM162B, TAAR6, TNXB, BEND6, OLIG3, RPS12, KPNA5, MCM9, TPMT, CDSN, MDFI, DEFB113, MOCS1, ADGRF4, HLA-DPA1, H1-4, DYNLT2, CCDC170, APOBEC2, TAAR8, ALDH5A1, HFE, MEP1A, RPF2, ENPP1, MYB, TMEM200A, TULP1, OR2H1, HLA-DQA2, UFL1, NOX3, BNIP5, ZBTB24, NUS1, SLC17A1, TTBK1, ZC2HC1B, TCP1, SLC16A10, RPP40, ARHGAP18, NT5DC1, DLK2, XPO5, RWDD1, GPSM3, MBOAT1, OR2A4, LYRM4, VNN2, FABP7, CALHM6, CENPW, C6orf52, FAM184A, C6orf58, FBXO9, H2AC12, TDRD6, RGL2, SGK1, H2BC12, NRN1, SERINC1, MAS1L, RIPPLY2, HIVEP1, CRIP3, AFG1L, MTFR2, GINM1, WASF1, DXO, BMP6, KDM1B, PPP2R5D, HLA-E, MAK, TMEM242, CDKAL1, AARS2, ATAT1, MOXD1, RIMS1, BTN2A1, TAP1, LY6G5C, H3C10, GABBR1, SMIM8, BTN3A2, CALHM5, H4C11, PEX3, IL22RA2, ERMARD, SLC44A4, ZBTB12, TREML4, MAPK14, H2BC5, HDDC2, C6orf47, STX7, BAG2, SAPCD1, GRM1, LATS1, CFB, HEBP2, TPD52L1, H4C13, TEAD3, BRPF3, FAM217A, RAET1E, SAYSD1, GLP1R, RNF217, SASH1, AK9, WDR46, DEFB110, PEX6, PBOV1, ADGB, ZSCAN31, FNDC1, ITPR3, FUT9, GRIK2, COL10A1, IL20RA, KIF25, EPM2A, SRSF3, BCKDHB, MYCT1, BTN1A1, BRD2, C6orf136, EYA4, CDK19, ZSCAN23, GCM1, JARID2, ILRUN, TRIM10, CDC50A, FKBP5, TNFRSF21, SFTA2, FANCE, IFNGR1, CDC40, DRC5, SLC35D3, PRICKLE4, POPDC3, TREML2, PAK1IP1, DCPH1, NHLRC1, TSPYL4, MEA1, ZBTB22, MRPL14, B3GAT2, C6orf89, CD109, TUBB, GCM2, ADAT2, CCNC, TREML1, BTN2A2, LTA, NT5E, MARCKS, CAPN11, RAB32, PHACTR1, DCDC2, CCN6, OGFRL1, H4C1, RMND1, DDX43, TRIM31, ASCC3, NOL7, TOMM6, SYCP2L, KLHL31, SPACA1, MDC1, SEC63, HMGA1, DEK, DSP, REPS1, PSORS1C2, TMEM14A, HLA-DQA1, RANBP9, FILIP1, TTLL2, PGM3, AIG1, RCAN2, H3C4, HS3ST5, CLIC1, COL12A1, GMPR, ZKSCAN8, H2AC14, PLA2G7, PLEKHG1, TMEM244, TREM2, FAM229B, GTF2H5, IGF2R, ZFP57, CLDN20, DYNLT1, TBX18, TFAP2B, KHDC3L, YIPF3, AKAP12, BLTP3A, DDX39B, GPX5, MRPS18A, H2BC11, ATF6B, TBP, DLL1, TAAR9, PREP, KHDRBS2, TRIM38, TCF21, ADTRP, MRPS10, H4C6, CCDC167, CYP21A2, GMNN, VTA1, NRM, GOPC, MTHFD1L, SPDEF, STK38, ORC3, TIAM2, LY6G5B, ZNF292, SH3BGRL2, CDC5L, NCR2, RPS10, ELOVL4, NFKBIL1, PTK7, UNC5CL, RPS6KA2, PI16, POU3F2, TDP2, TRIM39, LGSN, AFDN, ASF1A, TMEM217, SMPDL3A, H2BC13, RNF146, CUL7, LSM2, GUCA1B, H4C8, PNRC1, FAXC, PTCRA, ACOT13, BAG6, HSPA1L, EGFL8, CD2AP, HLA-DRA, H3C3, MMS22L, H4C7, KATNA1, CCR6, QKI, GNL1, H1-1, PTCHD4, H1-6, RIOK1, HLA-A, BCLAF1, WTAP, SLC2A12, SRSF12, SLC22A16, TRERF1, CLPS, H2AC7, GUCA1A, ELOVL2, TBPL1, LAMA4, RNF39, SMAP1, NELFE, PHACTR2, GPANK1, TMEM63B, NKAIN2, COL11A2, SLC17A5, KHDC1, IL17A, PIM1, VWA7, SSR1, ECHDC1, OSTM1, TCP11, HLA-DMA, ZNF451, TREM1, LY6G6C, ZNF322, PRKN, PDE7B, POLH, AGPAT4, PERP, PLG, LY6G6D, MCM3, NCOA7, SYNCRIP, SLC22A3, DACT2, SOD2, VNN1, TBXT, MDGA1, H3C11, FGD2, LPA, RARS2, SLC29A1, CEP162, SNX9, RIPOR2, RNGTT, AGER, FBXL4, GJA10, SLC35A1, LTV1, THBS2, PRR3, MAP3K5, THEMIS, LHFPL5, SLC26A8, CFAP206, PPIL4, AHI1, H1-5, HECA, FBXO30, PPP1R11, MRS2, H4C4, GPRC6A, TRAF3IP2, ZKSCAN3, KIAA0408, PHIP, ULBP2, DDO, ZSCAN26, SENP6, OR10C1, TRIM39-RPP21, AIF1, SNRNP48, DAAM2, SMPD2, AKAP7, CYB5R4, LRFN2, H2AC8, CEP85L, NEDD9, CDKN1A, H3C6, TAAR1, PRP4K, HLA-C, HLA-F, ZNF311, PRDM1, CCDC28A, SKIC2, HLA-DMB, H3C8, ABCC10, POM121L2, ENPP5, C6orf141, PRSS16, PPP1R14C, NUP153, PRIM2, KIAA1586, OR12D3, MLIP, SCAF8, PEX39, ZNF165, NOTCH4, POLR1H, NFYA, SCML4, KCNK5, VARS2, H2AC15, RFX6, RFPL4B, POU5F1, PAQR8, LYRM2, GPLD1, ANKS1A, F13A1, COL21A1, ACAT2, MYO6, MTRF1L, TFAP2D, RSPO3, SMIM29, CASP8AP2, PTP4A1, RXRB, OARD1, TJAP1, IL17F, RWDD2A, ARID1B, PPP1R10, C4B, H2AC11, SLC17A3, MTO1, KIF13A, C6orf62, CAGE1, FOXO3, C6orf15, CCHCR1, QRSL1, ARFGEF3, HIVEP2, MRPS18B, MED20, ID4, SYTL3, BTBD9, SLC22A1, KCTD20, STX11, PSORS1C1, PRR18, CNPY3, TAB2, VEGFA, SYNJ2, CGA, LY86, KIFC1, CSNK2B, PPIL1, RNF8, DOP1A, ADGRF5, ATG5, ZNF318, MOG, GTF3C6, CCND3, ABCF1, CUTA, PPP1R18, HLA-DPB1, RPL10A, H4C2, MDN1, SRF, PNLDC1, TSBP1, RNF182, CRISP2, OR5V1, H2BC15, GRM4, HLA-DQB1, ZSCAN16, CYP39A1, TMEM14B, TRIM15, TAPBP, PSMB1, GPR31, IYD, HCRTR2, NDUFAF4, DAXX, VARS1, UNC93A, AGPAT1, RREB1, RSPH9, RRAGD, TPBG, IBTK, FRMD1, SACK1B, ECT2L, EEF1A1, TBCC, H4C9, C6orf120, BTNL2, C4A, HLA-DQB2, SF3B5, HEY2, SFT2D1, DPPA5, LEMD2, SNX14, SRPK1, TUBE1, ABHD16A, RPS10-NUDT3, OPN5, ABT1, GSTA1, MTCL3, PHF3, LMBRD1, TNFAIP3, UQCC2, AKIRIN2, OR2B6, GJB7, H3C1, HDGFL1, TAGAP, EYS, EZR, IMPG1, RHAG, CD83, ESR1, HLA-G, CNR1, GNMT, PM20D2, KHDC1L, PHF1, HLA-DOA, GPR6, ZKSCAN4, DST, BACH2, MICA, SIRT5, SOX4, TRIM40, H2AC17, CTAGE9, FAM135A, ARG1, ZC3H12D, ANKRD6, H2BC9, RSPH3, USP49, E2F3, GFOD1, SLC25A27, VPS52, TBC1D7, DDR1, NUP43, OR14J1, EFHC1, CCN2, H2AC1, NHSL1, PPIL6, GPX6, SCAND3, BTN3A3, CLIC5, SOBP, OR2H2, IRAK1BP1, C6orf118, MAP3K4, TAF8, CENPQ, NRSN1, UBE2J1, PTPRK, DDAH2, ETV7, PEX7, MAN1A1, OR11A1, HLA-DRB5, MAD2L1BP, PACRG, NFKBIE, FAM120B, ERVFRD-1, UBE3D, KIAA0319, UTRN, LRP11, OR2J2, PRRC2A, TRIM26, PPT2, SLC17A4, CMTR1, OPRM1, MSH5, MUCL3, KCNQ5, TFAP2A, SLC35B2, RPL7L1, H2AC4, PKHD1, SNX3, HSP90AB1, ADGRF1, KIF6, HSPA1B, PBX2, TMEM170B, C6orf132, SUMO4, H4C12, POPDC1, COX7A2, MPIG6B, GFRAL, HLA-DRB1, MMUT, FAM50B, EPHA7, CEP43, FAM8A1, EEF1E1, GCNT2, CEP57L1, NCR3, REV3L, UBD, ZBTB2, ATP6V1G2, H4C5, TRMT11, NUDT3, SUPT3H, TRIM27, ARMC2, RUNX2, MRPL18, GABRR2, SLC22A2, PGC, NEU1, H1-2, ZSCAN12, EPB41L2, CDYL, SLC60A2, PDE10A, RNF144B, RNASET2, ARMC12, SLC39A7, FUCA2, HBS1L, IP6K3, DNAH8, MCUR1, EDN1, TINAG, RING1, ZFAND3, ELOVL5, LAMA2, MTRES1, HTR1B, FARS2, H2BC3, TRAM2, RAET1L, CALHM4, MRAP2, HLA-DOB, APOM, LTB, CUL9, MLN, CGAS, CLPSL2, GJA1, PRRT1, HMGCLL1, PDCD2, TULP4, ZNF76, ZSCAN9, FRK, CLVS2, PNPLA1, ABRACL, H3C12, GLYATL3, SIM1, DNPH1, GTPBP2, LIN28B, NKAPL, ZUP1, TMEM151B, C2, RRP36, SLC18B1, SAMD5, OOEP, TRDN, CILK1, UBR2, CRISP1, TBC1D22B, GCLC, CITED2, FHL5, PRPH2, ADGRG6, HSD17B8, LCA5, AMD1, ZBTB9, WHR1, ATXN1, MYLIP, SLC35B3, GLO1, RNF5, COL19A1, NR2E1, ULBP3, H2AC13, POLR1C, HSF2, ZDHHC14, WDR27, GSTA3, TFEB, COL9A1, MUC22, BLOC1S5, PRL, SAMD3, H3C2, OR2W1, PLAGL1, CD164, ZNF184, C6orf163, BEND3, MICAL1, PSMB8, GPR63, KCNK16, TAAR5, PRDM13, RTN4IP1, ECI2, MPC1, HINT3, SPATS1, TAP2, DSE, H1-3, MUC21, SESN1, USP45, SYNGAP1, PCMT1, MANEA, BYSL, OR2J3, PSMB9, FLOT1, GSTA5, MCCD1, MCHR2, PFDN6, METTL24, MRPL2, CRISP3, PACSIN1, IPCEF1, MICB, BMP5, BTN3A1, KCNK17, ZNF391, SCGN, HSPA1A, SDHAF4, KLHL32
Column: 13045_2022_1384_MOESM24_ESM.xlsx-Table_S2B-6q14_3

Paper: PMC9701038 (part 1 of 6)
